Paper: PMC12628035
Gene lists read by software from the paper's tables and supplementary files (Rummagene). Names were converted to human gene symbols, whatever the organism studied; row order is not kept.

Column: IJC-158-333.nxml-TABLE_1-Coordinate_likely_core_hg38
Genes (9): MSI2 CD164 GATA2 NRIP1 MYC CDK6 TNRC18 ETV6 ARID5B
